Paper: PMC7982650 (part 1 of 45)
Source: Rummagene, which extracts columns of genes from supplementary tables. Genes are given as human symbols even where the study used another organism, and not in the table's order.

Column: Data_Sheet_2.xlsx-Table_S4-Table_S4_Gene_list_of_each_cell_type_used_for_LDSC-cts_analysis_in_GSE149614
Caption: (Ishigaki et al., 2020). The details of the two GWAS data are provided in **Supplementary Table 1**  Click here for additional data file
Genes (2075): A1BG, A1CF, AADAC, AAMDC, AAMP, AARS1, AASS, ABAT, ABCA5, ABCA6, ABCA8, ABCB1, ABCB4, ABCB8, ABCC2, ABCC3, ABCC6, ABCD3, ABCF1, ABCG5, ABCG8, ABHD11, ABHD2, ACAA1, ACAA2, ACADM, ACADS, ACADSB, ACAT1, ACAT2, ACBD4, ACBD5, ACMSD, ACO1, ACOT12, ACOT13, ACOT2, ACOT8, ACOX1, ACOX2, ACP1, ACSF2, ACSL1, ACSM1, ACSM2A, ACSM2B, ACSM5, ACSS2, ACSS3, ACTL6A, ACTL8, ACTR3C, ACY1, ACY3, ADCK5, ADGRV1, ADH1A, ADH1B, ADH1C, ADH4, ADH5, ADH6, ADHFE1, ADI1, ADK, ADRM1, ADSS1, AFDN, AFM, AFMID, AFP, AGBL5, AGMAT, AGMO, AGPAT2, AGT, AGTR1, AGXT, AGXT2, AHCY, AHSG, AIFM2, AIG1, AIMP2, AJUBA, AK1, AK2, AK3, AK4, AK6, AKAP1, AKR1A1, AKR1B10, AKR1C1, AKR1C2, AKR1C3, AKR1C4, AKR1D1, AKR7A2, AKR7A3, AKT1S1, ALAD, ALAS1, ALB, ALDH1A1, ALDH1B1, ALDH1L1, ALDH2, ALDH3A2, ALDH4A1, ALDH5A1, ALDH6A1, ALDH7A1, ALDH8A1, ALDH9A1, ALDOB, ALDOC, ALG14, ALG3, ALG8, ALKBH2, ALKBH7, AMACR, AMBP, AMDHD1, AMN, AMT, ANAPC11, ANAPC13, ANG, ANGPTL3, ANGPTL4, ANGPTL8, ANKRD46, ANKS4B, ANPEP, ANXA10, ANXA13, ANXA4, ANXA9, AOPEP, AOX1, AP1M2, AP1S1, APCS, APEH, APEX1, APMAP, APOA1, APOA2, APOA4, APOA5, APOB, APOC1, APOC2, APOC3, APOE, APOF, APOH, APOM, AQP11, AQP9, ARFIP2, ARG1, ARHGEF12, ARHGEF26, ARHGEF35, ARHGEF5, ARL1, ARL16, ARL4D, ARL6IP4, ARMC1, ARPC1A, ASB13, ASGR1, ASGR2, ASL, ASPDH, ASPH, ASPSCR1, ASS1, ATAD2, ATF7IP2, ATIC, ATOX1, ATP1B1, ATP2B2, ATP5F1A, ATP5F1B, ATP5F1C, ATP5IF1, ATP5MC1, ATP5MC2, ATP5MC3, ATP5ME, ATP5MF, ATP5MJ, ATP5MK, ATP5PD, ATP5PF, ATP5PO, ATP6V0B, ATP6V0E2, ATP8B1, ATRN, ATXN10, AUP1, AURKAIP1, AZGP1, BAAT, BABAM1, BAD, BAG2, BAG6, BAIAP2L1, BAMBI, BANF1, BBOX1, BCAM, BCAT2, BCHE, BCL2L12, BDH1, BET1, BHMT, BHMT2, BID, BKGD, BMI1, BNIP3, BOD1, BOK, BOLA1, BOLA3, BOP1, BORCS7, BPHL, BPNT2, BRIX1, BTD, BUD23, BUD31, C12orf57, C12orf75, C15orf40, C15orf61, C17orf58, C18orf32, C19orf12, C19orf53, C1R, C1S, C1orf115, C1orf122, C1orf35, C1orf53, C2, C2orf72, C3, C4BPA, C4BPB, C5, C6, C8A, C8B, C8G, C8orf33, C8orf82, CA9, CACFD1, CADM1, CALD1, CALR, CAMK2N1, CAMTA1, CANX, CAP2, CAPN12, CAPN5, CARHSP1, CAT, CAV2, CBR1, CCDC124, CCDC167, CCDC198, CCDC28B, CCDC34, CCDC47, CCL15, CCL16, CCNC, CCND1, CCNG1, CCS, CCT3, CCT5, CCT6A, CCT7, CD151, CD24, CD46, CD63, CDA, CDC123, CDC42BPA, CDC42EP1, CDH1, CDH2, CDHR5, CDK4, CDKN2A, CDO1, CEACAM1, CEBPA, CEBPG, CENPV, CEP57, CEP70, CERS2, CERS4, CES1, CES2, CFB, CFDP1, CFH, CFHR1, CFHR2, CFHR3, CFHR4, CFHR5, CFI, CFL2, CGN, CGNL1, CGREF1, CHCHD1, CHCHD10, CHCHD2, CHCHD4, CHD1L, CHDH, CHMP2A, CHMP4C, CHP1, CHPT1, CHRDL2, CHST13, CHST9, CHTOP, CIAO2A, CIAO2B, CIART, CIB1, CIDEB, CILK1, CISD1, CISD3, CKAP4, CKB, CKS1B, CLDN1, CLDN12, CLDN14, CLDN15, CLDN3, CLDN4, CLDN7, CLGN, CLMN, CLN3, CLPTM1, CLU, CLYBL, CMBL, CMSS1, CMTM8, CNGA1, CNIH1, CNIH4, CNKSR3, CNN3, CNPY2, COA3, COA4, COA5, COA6, COA7, COASY, COBL, COBLL1, COIL, COL18A1, COL27A1, COMMD3, COMMD4, COPB2, COPE, COPG1, COPRS, COPS5, COPS6, COQ10A, COQ3, COQ5, COQ8A, COQ9, COX11, COX14, COX16, COX17, COX20, COX5A, COX5B, COX6A1, COX6B1, COX6C, COX7A2, COX7A2L, COX7B2, COX7C, COX8A, COXFA4, CP, CPB2, CPD, CPN1, CPN2, CPNE3, CPQ, CPS1, CPT2, CPTP, CRAT, CRB3, CREB3L3, CRELD1, CRIP3, CRLS1, CROT, CRP, CRYL1, CRYM, CRYZ, CSE1L, CSNK2B, CSRP2, CTH, CTPS1, CTSA, CTSF, CTTN, CUTA, CXADR, CXXC5, CYB5A, CYB5R3, CYC1, CYP17A1, CYP27A1, CYP2A6, CYP2A7, CYP2B6, CYP2C18, CYP2C8, CYP2C9, CYP2D6, CYP2E1, CYP2J2, CYP39A1, CYP3A5, CYP3A7, CYP4A11, CYP4A22, CYP4F11, CYP4F12, CYP4F2, CYP4F3, CYP51A1, CYP7A1, CYP8B1, CYSTM1, CZIB, DAD1, DAG1, DAO, DAP, DAP3, DBI, DCAF11, DCAF13, DCAF4L2, DCAF6, DCPS, DCTPP1, DCXR, DDAH1, DDC, DDIT3, DDOST, DDRGK1, DDT, DDX1, DDX49, DDX56, DECR1, DECR2, DEFB1, DENND10, DEPDC7, DEPP1, DERA, DGAT1, DGAT2, DGCR6L, DHCR24, DHCR7, DHRS1, DHRS11, DHRS3, DHRS4, DHRS4L2, DHRS7, DHTKD1, DHX29, DHX30, DIO1, DLD, DMGDH, DMKN, DNAAF2, DNAH14, DNAJA3, DNAJB11, DNAJC19, DNAJC22, DNALI1, DNPEP, DNPH1, DPH3, DPH6, DPM2, DPM3, DPP4, DPY30, DPYS, DSG2, DSP, DST, DSTN, DUSP23, DYNLRB1, EBAG9, EBNA1BP2, EBPL, ECE2, ECH1, ECHDC1, ECHDC2, ECHDC3, ECHS1, ECI1, ECI2, EDF1, EFNA1, EGFR, EGLN1, EGLN3, EHBP1, EHHADH, EI24, EIF2AK1, EIF2S2, EIF3B, EIF3I, EIF4G1, EIF5B, EIF6, ELF3, ELOB, ELOC, ELOVL2, ELOVL6, EMC2, EMC3, EMC4, EMP2, ENAH, ENHO, ENO1, ENOSF1, ENPP1, ENTPD5, ENY2, EPB41L4B, EPB41L5, EPHX1, EPHX2, EPS8L2, ERAL1, ERBB3, ERG28, ERGIC1, ERGIC3, ERH, ERI3, ERICH5, ERP29, ERRFI1, ESD, ESF1, ESPN, ESRRA, ETFA, ETFB, ETFRF1, ETNK2, ETNPPL, EVA1A, EXOSC4, EXOSC5, F10, F11, F11R, F12, F13B, F2, F5, F7, FAAH, FAAP20, FABP1, FADS1, FADS2, FAH, FAHD1, FAHD2A, FAM114A1, FAM162A, FAM174C, FAM229B, FAM3B, FAM8A1, FASN, FASTK, FASTKD4, FBP1, FBXO17, FBXO2, FBXO22, FBXW5, FDFT1, FDPS, FETUB, FGA, FGB, FGF19, FGF21, FGFR2, FGFR3, FGFR4, FGG, FGGY, FGL1, FH, FHIT, FIS1, FKBP2, FKBP3, FLAD1, FLNB, FLOT1, FMO3, FMO5, FN1, FN3K, FNBP1L, FNDC4, FOXA1, FOXA2, FOXA3, FOXRED1, FRK, FSAF1, FST, FTCD, FTL, FUCA2, FUOM, FXYD1, FYB2, FZD5, G6PC1, GABRA2, GALE, GALK1, GALK2, GALT, GAMT, GAPDH, GAS2, GATM, GBE1, GBP7, GC, GCAT, GCGR, GCHFR, GCKR, GCLM, GCSH, GDA, GDF15, GET1, GFM1, GFUS, GGCT, GGCX, GGH, GHITM, GID8, GIPC2, GJB2, GLB1, GLDC, GLMP, GLO1, GLRX2, GLRX5, GLTPD2, GLUD1, GLYAT, GLYATL1, GLYCTK, GMNN, GMPPA, GNAI1, GNB5, GNG12, GNMT, GNPAT, GNPNAT1, GOLGA4, GOLM1, GOLPH3, GOLT1A, GOT1, GOT2, GPAA1, GPAM, GPATCH4, GPC6, GPD1, GPHN, GPHRA, GPI, GPLD1, GPR37, GPR88, GPRC5C, GPS1, GPT, GPT2, GPX2, GPX3, GPX4, GRB14, GRHPR, GRINA, GRPEL1, GRTP1, GSDMD, GSS, GSTA1, GSTA2, GSTA4, GSTK1, GSTM3, GSTM4, GSTO1, GSTZ1, GTF2H5, GTF2I, GTF3C6, GTPBP4, GTSF1, GUCA2B, GUCD1, GUK1, GUSB, H1-0, H1-2, H2AC6, H2BC5, H3-3A, H6PD, HAAO, HABP2, HACD2, HACD3, HACL1, HADH, HADHA, HADHB, HAGH, HAL, HAO1, HAO2, HAX1, HDDC3, HDGF, HDHD3, HDHD5, HDLBP, HEBP2, HES6, HEXB, HGD, HHEX, HIBADH, HIBCH, HIGD1A, HINT1, HINT2, HJV, HKDC1, HLF, HLTF, HMBS, HMGA1, HMGCL, HMGCR, HMGCS1, HMGCS2, HMGN1, HNF4A, HOMER2, HOOK1, HP, HPGD, HPN, HPR, HPX, HRCT1, HRG, HSBP1L1, HSD11B1, HSD17B11, HSD17B13, HSD17B2, HSD17B4, HSD17B6, HSD17B7, HSD17B8, HSD3B7, HSDL2, HSF1, HSP90B1, HSPA5, HSPA9, HSPB1, HSPBP1, HSPD1, HSPE1, HTATIP2, HYAL1, HYI, HYOU1, IARS2, IBTK, IDH1, IDH3B, IDI1, IER3IP1, IFITM3, IFRD2, IFT20, IFT25, IFT43, IGF2BP2, IGF2BP3, IGFBP1, IGFBP2, IGFBP4, IGSF8, IL17RB, IL32, IL6R, ILRUN, IMMP1L, IMMP2L, IMP3, IMP4, IMPA2, INO80C, INSIG1, INSIG2, IP6K2, IRF2BP2, IRF6, IRS1, ISOC1, ISOC2, ITIH1, ITIH2, ITIH3, ITIH4, IVD, JAGN1, JTB, KANK1, KCNK1, KCTD3, KDELR1, KDELR2, KDELR3, KGD4, KHK, KIF12, KIF21A, KIF22, KISS1, KLB, KLC4, KLF15, KLHDC2, KLHDC3, KLKB1, KNG1, KRT10, KRT18, KRT8, KRTCAP2, KTN1, LACTB2, LAD1, LAMTOR2, LAMTOR5, LAPTM4A, LAPTM4B, LARP4, LARP6, LBP, LCAT, LDHA, LDHD, LDLR, LEAP2, LECT2, LEPR, LGALS4, LGR4, LIN7A, LIPC, LIPG, LLGL2, LMAN1, LMAN2, LMO7, LONP1, LPA, LPCAT3, LPGAT1, LPIN2, LPIN3, LRATD2, LRG1, LRP6, LRPAP1, LRPPRC, LRRC28, LRRC42, LRRC59, LRRC61, LRRFIP2, LSM12, LSM2, LSM3, LSM4, LSM5, LSR, LSS, LTAP1, LTO1, LURAP1L, LY6K, LYNX1, LYPLA1, LYPLA2, LYPLAL1, LYRM1, LYRM4, LYZ, MACO1, MACROD1, MAD2L2, MAGEF1, MAGOH, MAL2, MALSU1, MAN1A2, MANBAL, MANF, MAP3K13, MAP7, MAPK6, MARVELD2, MARVELD3, MASP1, MASP2, MAT1A, MBL2, MCCC1, MCCC2, MCFD2, MCRIP2, MCUR1, MDH1, MDH2, MDK, MEA1, MED8, MEIS2, MESP1, MEST, MET, METTL23, METTL26, METTL5, MGAT4B, MGMT, MGST1, MGST2, MGST3, MIEN1, MIF, MIMS2, MIX23, MKKS, MLEC, MLF2, MLPH, MLXIPL, MMAB, MMUT, MOCOS, MOCS2, MOGAT3, MORN2, MOSPD3, MPC1, MPC2, MPDZ, MPLKIP, MPST, MPZL2, MRFAP1, MRPL11, MRPL12, MRPL13, MRPL14, MRPL15, MRPL16, MRPL19, MRPL2, MRPL20, MRPL21, MRPL22, MRPL24, MRPL27, MRPL28, MRPL33, MRPL34, MRPL36, MRPL37, MRPL38, MRPL4, MRPL40, MRPL41, MRPL42, MRPL43, MRPL45, MRPL46, MRPL47, MRPL48, MRPL50, MRPL51, MRPL52, MRPL55, MRPL57, MRPL58, MRPL9, MRPS10, MRPS11, MRPS12, MRPS14, MRPS15, MRPS16, MRPS17, MRPS18A, MRPS18B, MRPS2, MRPS21, MRPS22, MRPS23, MRPS25, MRPS26, MRPS28, MRPS33, MRPS34, MRPS35, MRPS5, MRPS7, MRTO4, MSMO1, MSRB1, MSRB2, MST1, MT1A, MTCH1, MTCH2, MTDH, MTERF3, MTFR1, MTFR1L, MTG2, MTHFD1, MTHFD2L, MTHFS, MTLN, MTMR4, MTSS1, MTTP, MTX1, MTX2, MUC13, MVD, MVK, MYH14, MYL6B, MYO1B, MYO5B, MYO6, MZT2B, NAA20, NABP2, NACA, NADK2, NAGS, NAPRT, NARF, NARS1, NAT8, NAXE, NCBP2AS2, NCKAP1, NDFIP1, NDFIP2, NDRG1, NDRG2, NDUFA10, NDUFA11, NDUFA12, NDUFA13, NDUFA2, NDUFA3, NDUFA5, NDUFA6, NDUFA7, NDUFA8, NDUFAB1, NDUFAF2, NDUFAF3, NDUFAF4, NDUFAF6, NDUFAF8, NDUFB1, NDUFB10, NDUFB2, NDUFB3, NDUFB4, NDUFB5, NDUFB6, NDUFB7, NDUFB8, NDUFB9, NDUFC1, NDUFC2, NDUFS1, NDUFS2, NDUFS3, NDUFS4, NDUFS5, NDUFS6, NDUFS7, NDUFS8, NDUFV1, NDUFV2, NDUFV3, NECAB3, NECTIN2, NECTIN3, NEDD4, NEDD4L, NEDD8, NEK6, NELFCD, NELFE, NENF, NET1, NEU1, NEU4, NFE2L1, NFIA, NFIB, NFS1, NHERF1, NHP2, NHSL1, NIPSNAP1, NIT1, NIT2, NMD3, NME1, NME4, NMT2, NNT, NOC2L, NOP10, NOP16, NQO1, NQO2, NR0B2, NR1H4, NR1I3, NR2F6, NR5A2, NRBP2, NSFL1C, NSMCE2, NSUN6, NT5C3B, NT5E, NTAQ1, NTHL1, NTPCR, NUBP2, NUCB1, NUCKS1, NUDC, NUDCD2, NUDT12, NUDT14, NUDT16L1, NUDT5, NUDT7, NUDT8, NUDT9, NUPR1, OAF, OARD1, OCEL1, OCIAD1, OCIAD2, OCLN, OGG1, OLA1, OLFM2, ONECUT1, ONECUT2, OPLAH, OPTN, ORM1, ORM2, ORMDL2, ORMDL3, OS9, OSBPL9, OSGIN1, OSTC, OTUD7B, OXLD1, P4HA2, P4HB, PA2G4, PACSIN3, PAFAH1B3, PAH, PAICS, PAIP1, PAK1IP1, PANK1, PANK3, PAQR9, PARD3, PARD6B, PARK7, PARP1, PATJ, PAWR, PBLD, PC, PCBD1, PCCB, PCK1, PCK2, PCOLCE2, PCSK6, PCSK9, PCTP, PCYOX1, PCYT2, PDCD5, PDCD6, PDIA3, PDIA4, PDIA5, PDIA6, PDK2, PDLIM1, PDZK1, PDZK1IP1, PEBP1, PECR, PEF1, PEG10, PEMT, PEPD, PERP, PET117, PEX11A, PEX13, PEX16, PEX19, PEX2, PEX6, PFDN2, PFDN4, PFDN6, PFN2, PGCKA1, PGD, PGLYRP2, PGM1, PGRMC2, PHB1, PHB2, PHF14, PHGDH, PHPT1, PHYH, PHYHD1, PHYHIPL, PIGBOS1, PIGP, PIGR, PIGT, PIGU, PIH1D1, PIK3C2G, PINK1, PIPOX, PKIG, PKLR, PLA1A, PLA2G12A, PLA2G12B, PLAAT3, PLCXD2, PLEKHA5, PLEKHF1, PLG, PLGLB1, PLGLB2, PLIN5, PLOD1, PLOD2, PLOD3, PLPP2, PLPPR1, PLS1, PMF1, PMM1, PMPCA, PMVK, PNKD, PNPLA3, PNPO, POLD2, POLDIP2, POLR2C, POLR2E, POLR2F, POLR2H, POLR2I, POLR2J, POLR2K, POLR2L, PON1, PON2, PON3, POP4, POP5, POP7, POR, PPA1, PPA2, PPARA, PPARGC1A, PPCS, PPIA, PPIB, PPIC, PPIL1, PPP1R11, PPP1R16A, PPP1R1A, PPP1R3C, PPP2R1B, PPP2R5A, PPP6R2, PRAP1, PRDX1, PRDX2, PRDX3, PRDX5, PRDX6, PRELID1, PRG4, PRKAA2, PRKAB2, PRKCSH, PRKDC, PRLR, PROC, PRODH2, PROS1, PROSER2, PROX1, PRPF6, PRPSAP1, PRSS3, PRXL2A, PSAT1, PSMA2, PSMA3, PSMA4, PSMA5, PSMA7, PSMB1, PSMB2, PSMB3, PSMB4, PSMB5, PSMB7, PSMC2, PSMC3, PSMC4, PSMC5, PSMD1, PSMD11, PSMD12, PSMD14, PSMD2, PSMD3, PSMD4, PSMD8, PSMF1, PSMG1, PSMG3, PSMG4, PSPH, PTGES2, PTGES3, PTGR1, PTGR2, PTH2R, PTMS, PTP4A1, PTPN3, PTPRF, PTPRK, PTRH2, PTS, PUF60, PXDC1, PXMP2, PXMP4, PYCR1, PYCR3, PYM1, QDPR, QPRT, RAB11FIP4, RAB13, RAB17, RAB2A, RAB3IP, RAB40B, RAB4A, RAB5IF, RABEPK, RAC3, RAD23B, RAI14, RALGAPA2, RALGPS2, RAMAC, RAMP1, RANBP1, RARRES2, RARS1, RASSF7, RB1CC1, RBCK1, RBIS, RBKS, RBP4, RBP5, RCL1, RDH10, RDH11, RDH12, RDH16, REEP6, REPIN1, RER1, RETREG2, RETSAT, RFC1, RFFL, RFK, RFNG, RGS14, RHEB, RHOB, RHOBTB3, RHOC, RHOD, RHOU, RIDA, RING1, RIOX2, RITA1, RMDN1, RMND1, RNASE4, RND1, RNF181, RNF187, RNF43, RNF5, RNF7, ROBO1, ROMO1, RORC, RPA3, RPF2, RPL26L1, RPL30, RPL37, RPL37A, RPL8, RPLP0, RPN1, RPN2, RPP21, RPP25L, RPP40, RPS19BP1, RPS20, RPS26, RPS5, RPS7, RPUSD3, RRAGD, RRAS2, RRBP1, RRP15, RRP9, RRS1, RSAD1, RTKN, RTN4RL2, RTP3, RUVBL2, S100A1, S100A10, S100A13, S100A14, S100A16, SAA1, SAA4, SAC3D1, SACK1H, SAR1B, SARDH, SAT2, SC5D, SCAMP3, SCAND1, SCARB1, SCCPDH, SCD, SCGN, SCLY, SCN9A, SCOC, SCP2, SCRN2, SDC1, SDC2, SDC4, SDF2L1, SDHA, SDHAF3, SDHB, SDHC, SEC11C, SEC13, SEC14L2, SEC16B, SEC23A, SEC61A1, SEC61B, SEC61G, SEC62, SEC63, SELENBP1, SELENOH, SELENOM, SELENOP, SELENOS, SEMA4G, SEMA6A, SERF2, SERINC2, SERINC5, SERPINA1, SERPINA10, SERPINA11, SERPINA3, SERPINA4, SERPINA5, SERPINA6, SERPINC1, SERPIND1, SERPINF1, SERPINF2, SERPING1, SETD9, SEZ6L2, SF3B4, SF3B5, SF3B6, SFN, SFXN1, SFXN4, SFXN5, SGCE, SGK2, SH2D4A, SHARPIN, SHBG, SHD, SHMT1, SHMT2, SHROOM1, SHROOM3, SIGIRR, SIGMAR1, SIL1, SIVA1, SKP1, SLC10A1, SLC13A5, SLC17A2, SLC17A3, SLC17A4, SLC1A7, SLC20A2, SLC22A1, SLC22A10, SLC22A3, SLC22A7, SLC22A9, SLC23A1, SLC25A1, SLC25A10, SLC25A13, SLC25A15, SLC25A18, SLC25A25, SLC25A3, SLC25A33, SLC25A39, SLC25A4, SLC25A47, SLC26A6, SLC27A2, SLC27A5, SLC28A1, SLC2A2, SLC2A4RG, SLC30A10, SLC33A2, SLC35A3, SLC35B1, SLC35B2, SLC35B3, SLC35D1, SLC35H1, SLC37A4, SLC38A3, SLC38A4, SLC39A1, SLC39A11, SLC39A14, SLC39A4, SLC39A5, SLC39A7, SLC43A1, SLC44A3, SLC46A1, SLC47A1, SLC4A2, SLC50A1, SLC51A, SLC5A6, SLC66A1, SLC66A2, SLC67A1, SLC6A1, SLC7A2, SLC7A9, SLCO1B1, SLIRP, SLPI, SMAD5, SMARCE1, SMIM1, SMIM14, SMIM19, SMIM24, SMIM26, SMLR1, SMOC1, SMUG1, SMYD2, SNAI2, SNAPC5, SNF8, SNORC, SNRPA1, SNRPB, SNRPC, SNRPD1, SNRPD2, SNRPD3, SNRPE, SNRPF, SNRPG, SNTB1, SNX4, SNX7, SOD1, SORBS2, SORD, SOWAHC, SOX4, SOX9, SPAG16, SPATS2L, SPCS1, SPESP1, SPINK1, SPON2, SPP2, SPPL2A, SPR, SPRYD4, SPRYD7, SPSB1, SPTBN1, SPTSSA, SQLE, SQSTM1, SRD5A1, SRP14, SRP9, SRPRB, SSBP1, SSBP3, SSR1, SSR3, SSX2IP, ST13, ST6GAL1, STAP2, STARD10, STAU1, STBD1, STEAP1, STEAP2, STK3, STMP1, STOML2, STRADB, STXBP6, SUB1, SUCLG1, SUCLG2, SUGCT, SULT1A1, SULT1A2, SULT1C2, SULT2A1, SUMO1, SUPT4H1, SURF1, SURF4, SUSD4, SVIP, SWI5, SYBU, SYNE4, SYPL1, TACO1, TAF11, TAF9, TALDO1, TARS1, TAT, TATDN1, TBCA, TBX3, TCAF1, TCAIM, TCEA1, TCEA2, TCEA3, TCIM, TCP10L, TDO2, TEX264, TF, TFB2M, TFF2, TFG, TFPI, TFR2, TGFBR3L, THEM6, THNSL2, THRB, TIMCC, TIMM10, TIMM13, TIMM17A, TIMM44, TIMM50, TIMM8B, TIMMDC1, TINAG, TJP1, TJP2, TKFC, TKT, TLCD1, TLCD4, TLE1, TM2D1, TM4SF1, TM4SF4, TM4SF5, TM7SF2, TMA7, TMBIM4, TMBIM6, TMCC1, TMCO1, TMED2, TMED5, TMED9, TMEM101, TMEM106B, TMEM106C, TMEM120A, TMEM141, TMEM147, TMEM14A, TMEM14B, TMEM14C, TMEM150A, TMEM161A, TMEM176A, TMEM176B, TMEM177, TMEM192, TMEM203, TMEM205, TMEM208, TMEM220, TMEM223, TMEM230, TMEM254, TMEM33, TMEM37, TMEM38B, TMEM41B, TMEM45A, TMEM45B, TMEM50B, TMEM52, TMEM53, TMEM54, TMEM59, TMEM63B, TMEM64, TMEM82, TMEM86B, TMEM9, TMEM92, TMEM97, TMEM98, TMPRSS2, TMPRSS6, TMT1A, TMT1B, TMUB1, TMX2, TNFRSF12A, TNFSF10, TOB1, TOLLIP, TOM1L1, TOMM20, TOMM22, TOMM40, TOMM5, TOMM70, TOP1MT, TOR1AIP2, TP53I3, TP53INP1, TPD52, TPD52L1, TPI1, TPM1, TRAF4, TRAM1, TRAP1, TRAPPC3, TRAPPC6A, TRIAP1, TRIB1, TRIB3, TRIM16, TRIM24, TRIM31, TRIM55, TRIP6, TRIQK, TRMT112, TRPM4, TRPT1, TRUB2, TSFM, TSHZ2, TSKU, TSPAN8, TST, TSTD1, TTC32, TTC36, TTC38, TTC39A, TTC39C, TTPA, TTR, TUBB, TUBB2A, TUBG1, TUFM, TUSC2, TWF1, TXN, TXN2, TXNDC17, TXNL4A, TXNRD1, TXNRD2, UAP1, UBD, UBE2V2, UBIAD1, UBL5, UGDH, UGP2, UGT1A1, UGT2A3, UGT2B10, UGT2B11, UGT2B15, UGT2B17, UGT2B4, UGT2B7, UGT3A1, UHMK1, UMPS, UPB1, UPK3A, UQCC2, UQCC3, UQCC5, UQCR10, UQCR11, UQCRB, UQCRC1, UQCRFS1, UQCRH, UQCRQ, URI1, UROD, USE1, VDAC1, VIL1, VKORC1, VMA12, VMP1, VNN1, VPS25, VPS28, VPS72, VSIG10, VSNL1, VTN, VWCE, WASL, WDR45B, WEE1, WWP1, XBP1, XDH, XPOT, XYLB, YBEY, YES1, YIF1A, YIF1B, YIPF3, ZBED11, ZBTB18, ZBTB20, ZCCHC9, ZCRB1, ZFAND1, ZFAND2B, ZFAND6, ZFHX4, ZFPL1, ZFTRAF1, ZG16, ZHX1, ZKSCAN1, ZNF281, ZNF428, ZNF444, ZNF593, ZNF664, ZNF770, ZNG1E, ZNHIT1, ZSCAN31
